Paper: PMC11176830
Gene lists read by software from the paper's tables and supplementary files (Rummagene). Names were converted to human gene symbols, whatever the organism studied; row order is not kept.

Column: mmc2.xlsx-medicine_target-MAPK14
Genes (559): PI4KB, PDGFRA, ADORA1, CYP2C19, ALOX5AP, ABCC1, DOT1L, HPSE, NR3C1, PTGER1, MYC, FAAH, GPBAR1, GRK1, EPHX2, CA3, PLK1, CYP2C9, SSTR3, PTGES, CDK5R1, MANBA, NOTUM, CRTC2, AR, PLA2G4A, CA6, GABRB2, FASN, MAPKAPK2, CTSG, KLK1, ADK, PNP, SLC16A1, FEN1, DUSP3, PTPRS, DRD1, ADRA2B, ATP4A, AKR1C2, CISD1, ALOX5, LIMK1, SLC5A2, HSP90AB1, TK2, GGH, CYP51A1, FNTA, PTP4A3, SERPINA6, CCNA2, NQO1, SETDB1, PIM1, GABRA1, PDPK1, FTO, GSK3B, TDP1, NFE2L2, PARG, PGR, CD81, RARS1, TRPM8, P2RY6, CAPN1, CASP3, AKR1C3, LGALS4, MAOB, IGFBP1, CDC25B, DRD3, ENPP2, CCNE1, GRIN1, MTOR, ERCC5, HK2, IGFBP2, FABP4, CCL2, MALT1, GUSB, FABP1, PFKFB3, TARS1, DAPK1, MYLK, SLC29A1, EIF2AK2, SIGMAR1, DAO, EZH2, KDM4D, LRTOMT, MGAM, KDR, ADRA1D, WEE1, PTGIR, RXRB, PIK3CB, GCLC, ACHE, CYP2D6, CYP26B1, AVPR2, FNTB, PTPN6, CDK4, PIK3CA, MAPK10, HNF4A, HDAC4, BACE1, JUN, MGMT, SLC5A4, TP53, PLA2G7, TOP1, RXRA, IMPDH1, MPG, ACP1, PDK1, CREB1, SRD5A2, ADRA2A, SQLE, MMP16, ERN1, KDM3A, GRIA2, MAPK8, PTK2B, GPR35, PLAT, FADS1, FFAR4, OGA, KLF7, LRRK2, P2RY11, DUOX2, CNOT7, CAPN2, CYP26A1, DRD2, LDHB, PKIA, CARM1, KDM5C, HSD17B3, TYMP, MMP2, CMA1, CRHR1, MMP13, PRKACA, EZH1, P2RY4, PSENEN, EP300, IGF1R, CDK2, LBP, PLG, MET, HMGCR, DYRK1A, PARP1, SLC5A1, HSD17B2, ABL1, SRM, PIK3CD, LGALS8, SSTR1, RBP4, STAT1, ALOX12, SYK, PKN1, LDHA, LGALS9, SLC28A2, TYMS, ABAT, NCSTN, VCP, AHCY, ELANE, SMS, NOX4, EGFR, ADRA1A, RET, PDE5A, PRKDC, HEXB, FHIT, NADK, AKR1B10, SLC22A12, ITGAL, CXCR1, HDAC1, IARS1, MAPK1, CDK9, LGALS3, PTK2, MIF, F7, GRM5, PDCD4, YARS1, SSTR2, HSD11B2, IL1B, PTGER2, F3, EIF6, CCNB3, BAX, FABP3, CA14, BCL2L1, ILK, ATIC, ACLY, TYR, CLK1, KCNMA1, CSNK1D, GBA1, ANPEP, CDK5, CYP1A2, PPARG, TLR4, PRKCA, AMD1, HDAC3, HRAS, G6PD, AMY1A, MPEG1, FABP5, CA7, HTR2A, APH1A, TNNC1, HDAC6, PTGDR2, SRD5A1, KDM4C, KMT2A, HDAC7, MMP8, INMT, NEK2, PRMT1, PDE4D, PRF1, PRMT7, UBA2, PIM3, ESR2, MMP1, CDK1, ASNS, DYRK1B, ALDH1A1, TNKS2, TRPA1, HDAC5, SAE1, NCOA2, DNMT1, DRD5, HSD11B1, VEGFA, PTPN1, NOD2, HTR3A, KCNH2, AHR, PITRM1, DPP4, HTR2B, MMP3, TNNI3, AXL, GCGR, HDAC9, FGF1, MTAP, CTSV, SSTR4, TAS2R31, SUV39H1, PRKCD, CYP3A4, SELP, CCNB1, F10, ADORA3, PYGB, P2RY2, EDNRA, CDC25A, POLA1, BAD, MAOA, ALB, PTPN2, FDFT1, CBR1, PRKCH, ESRRA, FLT4, EHMT1, MAPT, PCNA, ALPL, SELL, GLO1, AKT1, MAP2K1, MCL1, GLUL, LGALS7, SLC6A2, NUAK1, ESRRB, ADAMTS5, FOLH1, MMP10, CES2, ADA, GABRG2, PTGS1, RPS6KA3, KDM1A, F2, SERPINE1, BCL2, NEK6, HCAR2, PTPN22, MMP12, CAT, MMP7, KDM4A, AKR1B1, HSPA1A, ECE1, CYP1A1, PDGFRB, NQO2, DTYMK, LCK, NAT1, CA5B, FUT4, PRKCE, CSNK1A1, AURKB, ACE, POLB, CHEK1, HSPA8, PSEN2, CA9, CD38, ABCB1, TTR, MPO, PTGS2, CA13, HK1, PSEN1, HEXA, SLC22A6, LACTBL1, SHBG, ARG1, RNPEP, HTR1B, FBP1, INSR, GRK2, CDK6, RORC, UPP1, PTPRF, ALOX15, NPC1L1, PIK3CG, TBXAS1, CHIA, PTGER4, HIF1A, CALM3, NEU4, SSTR5, CAMKK2, CA5A, HSP90AA1, CD14, CXCR2, RELA, MME, PRKCB, ALK, AKR1C1, PGD, TAAR1, IL1A, SETD7, IL6, CA1, CDKN1A, CSNK2A1, APEX1, SCD, POR, ESR1, FLT3, TNKS, PNMT, PIK3R1, HCK, PYGL, MMP9, HSD17B1, IGFBP3, GRK6, SLC28A3, ADAM17, PTPN11, MAPK3, IGFBP6, STAT3, CA2, HTR2C, XDH, ADORA2B, TUBB1, AKR1C4, ATP4B, PLAA, SMYD2, ALPG, AKR1A1, RORB, P2RY1, CASP7, CCND1, CFTR, PYGM, NOS2, IDO1, LNPEP, EGLN1, CYP17A1, GAA, FUT7, NR1H3, TPMT, IL2, TUBB3, SLC13A5, MAP2K4, PLA2G1B, CAMK2B, DHODH, FUCA1, ROCK2, ALDH2, CASP8, IGFBP4, HSPA5, CCNB2, ADAMTS4, CASP6, BRAF, CA12, HDAC8, HAS2, PLAU, PPARA, CHRNA7, FLT1, KDM4E, PDE4B, DRD4, HSD17B14, CDA, RPS6KA5, PDE4C, CASP2, CASP1, TOP2A, ICAM1, CCNA1, ST3GAL3, PGF, EHMT2, PLEC, TOP2B, ITGB2, ADRA2C, MPI, SRC, ERBB2, FGF2, KLK2, APP, CNR2, HTR6, APH1B, TNNT2, TK1, CNR1, SETD2, CA4, TRPV1, DNMT3B, ABCG2, AMPD3, NR3C2, MMP14, MB, DNM1, OGT, KDM6B, TNF, COMT, TERT, PPARD, LTB4R, KIT, GAPDH, CYP19A1, ADORA2A, GSS, PREP, CYP1B1, CCNT1, FFAR1, BCHE

Column: mmc2.xlsx-overlapping_genes-overlapping_genes; mmc2.xlsx-overlapping_genes-compounds-MAPK14
Genes (224): APEX1, PTK2, BAD, SELL, STAT3, CASP2, MMP1, AKT1, HSP90AA1, CDC25A, KDM1A, HDAC4, PCNA, CCNA2, BAX, MAPK10, MAP2K4, MAPK8, MMP3, MTOR, TNF, ILK, ADORA3, CYP19A1, F2, DNMT1, NR3C1, LGALS4, PRMT7, EP300, PDE5A, DPP4, FASN, NCOA2, ALOX5, CDKN1A, AXL, FGF2, HSPA8, LGALS3, PIK3CG, PIK3R1, PPARA, HSD17B1, RELA, ESR2, SELP, TYR, GRK2, BRAF, NAT1, ALOX15, HNF4A, KDR, KDM4C, PTGS1, IGFBP3, NUAK1, GUSB, CYP1B1, SHBG, CASP8, PARP1, SETD2, TK1, GAPDH, PDPK1, F7, FLT4, IGFBP2, ERBB2, PRMT1, VEGFA, CASP7, PRKCB, MAPK3, DNMT3B, CCL2, ALK, PDCD4, FNTB, HRAS, JUN, IGF1R, CDK1, IL1B, ERCC5, PIK3CA, MGMT, MAP2K1, CYP2C19, PRKCD, CYP3A4, PPARG, CREB1, CYP1A2, ATP4A, AKR1C2, CCNB1, EGFR, MET, PTGER2, AHR, POLB, EDNRA, NOS2, CDK4, MAPK1, TYMS, ESR1, MMP14, MCL1, PDGFRB, ALDH2, MPO, NQO2, SRD5A2, NFE2L2, CYP2D6, DAPK1, HDAC9, MMP13, ALB, CCNE1, CSNK2A1, ADAM17, BCL2L1, PDGFRA, INSR, ALDH1A1, MMP12, TERT, FLT3, NQO1, ADORA2B, IL2, CCND1, IL6, SLC29A1, CXCR2, CDK2, HIF1A, MMP2, CA12, ADORA1, MMP9, CASP3, HPSE, PLK1, PTK2B, PRKCA, FHIT, SERPINE1, CYP2C9, LDHA, ABL1, LCK, COMT, PPARD, SYK, IL1A, CA9, SRC, KIT, PIM1, HDAC1, SETDB1, AURKB, EZH2, HSPA5, RET, CYP1A1, MMP7, PIK3CB, PTGS2, HMGCR, CCNA1, PRKACA, PTGER4, CHEK1, IDO1, AR, KMT2A, ABCB1, CSNK1A1, TLR4, ABCG2, FLT1, ALOX12, F3, CFTR, PRKCE, MME, PIK3CD, PGR, TOP1, HK2, MYC, PTPN11, PTP4A3, MAPK14, RXRA, CDK6, TOP2A, CYP17A1, FUT4, NOD2, FOLH1, TYMP, ADORA2A, PLG, BCL2, ABCC1, FGF1, SSTR2, MIF, PTGES, GSK3B, MTAP, IGFBP1, TP53, ICAM1, PLAU, STAT1

Column: mmc2.xlsx-decease_target-MSH6
Genes (1286): CYP2D6, BSG, PTK2, NRP1, BNIP3, NOTCH1, TPBG, AKT3, CDCP1, BIRC3, CXCL5, CCN2, CD40, CNR1, ECT2, PSG2, WNT7A, LGALS3BP, TNFRSF10B, CSF1, NCOR1, TMPRSS2, BUB1B, HLA-DQA1, IL6, SFRP1, MBD4, PALLD, STMN1, RHOB, KDM4C, PDCD4, FUT3, SRD5A2, DNAI7, RET, EDN1, KDM5B, FBN1, REG4, FAP, MT-CYB, CEACAM3, GPER1, S100A8, TOP1, CASP3, PTP4A1, PMS1, RHBDF2, ALB, HDAC2, BCL2, PLK4, KMT2A, NOTCH2, IGF1R, CD34, POLE2, STAT5A, GLI3, TKT, MPO, AIP, ARRB1, LCK, LEP, RTEL1, PTGES2, PTPA, HAVCR2, MYD88, PARP1, HABP2, ITGAV, EDNRA, CD28, LAMC2, DICER1, FGF2, KDM6A, ABCB1, LCP1, MSH3, MUC16, TLR10, ZEB2, MTUS1, PRMT1, KLF4, ABRAXAS1, ARL11, TUBB, ABCC3, TXN, KEAP1, ABCG2, MGMT, CLIC1, PRSS1, SRC, RPS6KB1, FGFR4, TSPO, CT83, NTRK1, COL1A1, ERBB3, PDGFRA, MAD1L1, SELL, ANGPT1, TACC3, FNTB, ITGB1, SOS2, CT47B1, SLIT2, HNF1B, CRIPTO, GUSB, IL1A, PTGER4, PHB1, CCN1, SST, PGF, BAK1, DCN, ZFHX3, APAF1, CASR, MUC4, GADD45A, MTDH, WNT8B, RRM2, RUNX2, CD248, TYMS, MAGEA4, KAT5, CD55, S100A9, CASP10, CT47A1, SRGAP1, SHMT1, CTNNB1, MAPK7, PGR, FANCD2, TGFBR2, STS, ITGB4, CLU, SERPINA1, MAD2L1, ICOSLG, DPYD, AKT1, PHOX2B, CEBPA, HPRT1, TIMP3, GDNF, RAD54L, HMGB1, AGR3, CD86, SRSF6, CSK, XRCC6, POSTN, IGF2, IRF1, LIMS1, YBX1, RAD51B, YAP1, CBL, FGF1, RBM10, NTRK3, SHBG, KITLG, RAD51C, MMP3, EPAS1, PIK3R5, TTF2, AFAP1, IGFBP1, HPSE, PGBD3, CCNH, HLA-C, SLC19A1, CHRNA3, EPOR, HLA-G, TNS4, GNB1, SPP1, XRCC2, SDHA, GAPDH, RELA, PRKCA, KLK10, CDK2AP1, QKI, WNT10A, TTF1, ESR2, CD4, SKP2, PLA2G2A, FOSL1, MAP3K8, IGFBP2, AXIN1, CDKN1C, LIG4, BID, WNT2B, SYK, KRT5, ENO2, CDK6, PIP, NQO1, IL4, SQSTM1, BAX, HIC2, FANCI, NBN, PRKCB, TCF3, CDC73, MCM4, COL18A1, FH, IKBKB, GSTM3, ADIPOQ, CT47A2, FUT6, CLCA1, CT47A7, KISS1, GAST, HBEGF, RBBP8, DCC, BRINP1, NTPCR, PKHD1, MITF, ENO1, PDCD1, BTRC, LGALS3, PLK2, DMBT1, TK1, WNT2, IL1B, PPARD, HSPA4, MAPK3, THPO, CSAD, CYP1A1, BRMS1, LRRC56, DIABLO, E2F3, SFRP2, UMPS, DNMT1, DDX3X, CD274, TGFA, CHEK2, APOE, MME, CEACAM5, MT-ND1, E2F2, STAT6, MAGED2, BCAR1, CHI3L1, TFRC, NR1I2, NTRK2, HK2, ZNF217, TGM2, NQO2, E2F4, SHC1, VIM, CT47A11, BCR, TGFB1, AGR2, TIMP2, NGFR, AKR1C2, JAG1, STAT1, BMP6, FOXE1, SPDEF, BMPR2, CHUK, RASSF1, REV3L, HSPA8, BCAR3, AFP, ING3, DLL4, FGFR3, MYO1B, P2RX7, MAGEA3, ANGPTL4, VTN, CEACAM7, PTGES, FOXA1, MRE11, KLF5, CDKN2C, EGR1, AOPEP, GH1, NCAM1, WWOX, CCNE2, EPCAM, CSF3, EPHA3, CD24, PHLPP1, RNF43, TLR4, IL13, SLC67A1, PIM1, FLT3, DROSHA, PPP2R1A, YWHAE, TIMELESS, IQGAP1, CYP2E1, LDHA, BRIP1, UCHL1, STK4, ADORA2A, GNRH1, AKT2, F3, TOE1, ZFP36L1, SDHB, GCNT3, SOX4, F7, TLR7, SOS1, BBC3, IL4R, NAMPT, NLRP3, SOX2, MAPRE1, MGAT5, EPHA1, MSH2, CEACAM1, ERBB4, CDKN2A, CCND1, FHIT, PRKACA, GDF15, RXRA, EWSR1, TCF7L1, PAX5, GATA3, GZMB, MUC20, TP53, IGFBP7, GNAS, PALB2, EIF5A2, B2M, PPARA, LYVE1, BAP1, MMP14, WRN, GHR, SELENBP1, FGFR1, DUSP1, DKK1, GLI1, ANGPT2, CD9, WDCP, SERPINB2, CT47A10, BIRC7, IL2RB, CT47A9, PRL, PIK3CB, IRS2, MUC12, MAGEA1, WNT3, CYP3A5, PIK3R1, TOX3, BIRC5, APC2, HRAS, AREL1, SCN10A, CYP27B1, IGF1, CIP2A, NAT1, CADM1, TPX2, TMEFF2, FAS, WNT9A, KDR, RMI1, MTOR, GATA2, CA12, BRF1, CSNK1A1, RALA, LAMC1, ETV1, GRB2, LZTS1, TCIM, MUTYH, NOTCH3, PLG, ZNF148, AGO2, MPL, SF3A1, MINPP1, MLH3, NOD2, FUT4, DDB2, NFKB2, TYR, FURIN, KLRK1, VCAM1, VWF, CTBP1, GTF2B, PBOV1, CALR, TLR8, BUB1, FZD8, MSLN, LRP1, ADAR, COMT, KRT19, FOLH1, CTSB, SGO1, FANCE, VDR, ALDOA, CCR5, MUCL1, ELAVL1, BMI1, FANCM, EXT2, EGF, SATB2, PRKAR1A, IFI27, JUN, CCNA1, CD80, CCNE1, IGF2BP3, PLAUR, IFNB1, FLCN, FSCN1, TNIK, ADAM17, EIF4EBP1, NCOA1, AREG, VEGFA, GPX1, TMEM238L, LGALS1, ITGA2, EPHA7, AKAP9, NTS, HMGCR, SELE, MCM7, RNASEL, JAK1, NFE2L2, HLTF, CASP9, RAD54B, IL7, PXN, TP63, MAP3K1, TET2, GPA33, MMP11, CYP2C19, CD276, HDC, PTPN11, CLCA2, MMP9, ROS1, PRKCE, MAP2K4, ICAM1, MDM2, LGR6, CACNA1G, NCOR2, OGDH, ABCB5, RUNX1, PTPRT, HMMR, KRT8, NANOG, RBFOX1, RALGDS, RRM1, MAPK10, FOXM1, DMD, PRDM2, RAD51, ALCAM, CRP, EPHX1, ROCK1, MYB, PIK3R4, PRKD1, TG, KLF6, MUC2, PDPN, PDE5A, TLR1, SMAD4, TOP2A, IL10, BCAS1, PTPRJ, HGF, CDKN3, ACP3, ATR, DPH1, LEPR, SI, TNC, CYP17A1, TGFB3, AMACR, LRP5, ATF1, PIK3CD, TFDP1, ADORA3, PDGFB, RHO, CXCR4, CCL5, CALB2, CHEK1, ALK, GREB1, ACSL4, CDKN2B, HSPB1, CLDN7, CDS1, RHEB, STAT3, EPO, ITGB3, RABL3, MTA1, SCAI, TUG1, GSTP1, NR3C1, ID1, STUB1, H2AX, ATRX, MT-ND4L, THBS1, EXO1, MMP12, ENDOG, PTK2B, FCGR2A, LASP1, CASP5, CD47, NES, XRCC5, TERT, ERCC4, SDHD, INSR, YY1, WNT16, SLC5A8, SHH, NR1H2, GJA1, ENPP7, KRT20, GRN, FANCA, ADORA1, CASP8, SLC2A1, DAB2, WNT7B, PIK3R2, NFIB, PRLR, TAGLN, PDGFRB, REST, RECK, ERCC3, MXRA5, PRMT7, PRKCG, PTEN, EPHA2, CD27, ODC1, GSN, FOXO3, ABCC1, CCND2, RPS20, HEPN1, TUBB2A, AMER1, CHRNA5, HOXB6, SSTR2, MUC1, USF3, NOS3, PDGFD, LGR5, EIF4E, BCL2L11, IL17A, MKNK2, CTLA4, MTHFR, RECQL4, SLCO1B3, MAPK14, SLC45A3, PEBP1, IFNA2, ST6GAL1, ALOX12, SERPINA3, FZD1, CYP19A1, FYN, ZEB1, EPDR1, IDO1, GSTT1, EPHB6, FLT4, HNF4A, PIK3R3, OPCML, BLCAP, SLC9A9, AGER, EZH2, SF3B1, VOPP1, MAP3K6, KLLN, FZD7, CT47A8, PHLPP2, POMC, CYCS, CFTR, FLT1, RRAS2, ANTXR1, ATG5, CDK4, AURKA, EGFR, OGG1, PPARGC1A, GRPR, FBXW7, SOX9, FCGR3A, ALOX15, TSC1, WNT9B, TUSC3, IGFBP5, MMP13, NF1, ANXA2, CTAG2, GPC3, CT47A3, LOXL2, KDM1A, ELAC2, DDR2, IFNA1, CAGE1, ITGA5, BAD, EPHB4, ST14, SLMAP, MMP2, CDO1, CD44, GALNT12, RHOA, RUNX3, NAT2, XIAP, MET, DNMT3A, CDX1, WNT11, PBRM1, NCOA3, ERCC1, SP1, NOTCH4, SAT1, PTP4A3, TCF7, AR, RIPK1, PER1, HDAC9, HMGA1, IL6R, PTTG1, FGF7, EZR, POU5F1, HPGD, RPL6, IL24, MEN1, FLI1, SOCS3, VEGFC, S100A4, LOX, TMSB4X, CEACAM6, SOCS1, PTPRG, SELP, ETV4, TYMP, FPGS, OTOP2, RARB, HSP90AA1, PTGS1, GATA1, SOX5, IL2, MCC, CHKA, ALDH1A1, PTPN13, EHBP1, INS-IGF2, CXCL12, CDH1, LTO1, ATF3, ACACA, DLC1, ARID1A, ADH1C, RALB, E2F1, MKNK1, ARAF, CYP24A1, TRIP13, DPP4, MCL1, RAD50, MAPK1, PRKCD, NGF, DDX53, ABCA1, TEK, AURKB, MIF, PML, HMGA2, ITGA6, CHGA, TIAM1, TLR9, TNFRSF1A, SYNE1, TJP1, SMARCB1, MAP2K3, MAP2K1, NAB2, PTPRC, CYP1A2, INSL6, IDH2, MC1R, GUCY2C, NCOA2, SELENOP, IQANK1, SETDB1, FAT4, SLX4, MT-CO2, HOXB13, RB1, RNF6, WNT10B, ESR1, GRP, IL15, MTAP, GSTM1, TIMP1, BAG1, FZD3, S100A6, WNT5B, CDK2, HDAC1, XRCC1, KMT2C, IRS4, RAF1, CCR6, CCDC110, LGALS4, UGT1A1, CDKN1A, XPC, HLA-DQB1, CYP3A4, DAPK1, CCR7, BTK, CDH3, HDAC4, WRAP53, DDIT3, PROM1, CCNG1, TWIST1, U2AF1, FLNA, AKAP12, APC, ALDH2, UGT1A6, BDNF, BCL10, SPHK1, DCLK1, MVP, RECQL, TFF1, CTAG1B, JUP, ING1, TTK, SMAD3, MUC5B, BCL6, WT1, PKM, PMAIP1, LLGL1, MACC1, CCN4, NUAK1, HNF1A, MAP2K5, IFNG, TLR2, CTNND1, CBFB, HMOX1, EPHB2, ZFP36L2, SMARCA4, NRG1, SETBP1, CALCA, TNFRSF9, CD8A, TNF, PDE2A, NOS2, ACTB, SMAD2, BMPR1A, CDH2, POLH, MMP1, SPARC, SDHC, JAK2, IRS1, MAPK8, ERBB2, ILK, PRKACB, NRAS, PECAM1, FASLG, XRCC3, BRAF, NDRG1, DLEC1, FGFR2, CDKN1B, CYP1B1, USP28, STAT5B, ERCC6, CXCR2, TLR5, KLK4, HERC2, PRKAA1, MYCN, CD3G, RRAS, CDH13, FANCG, PLK1, EREG, BMP4, FOS, TP73, HLA-B, HLA-A, WNT4, KRT7, CCKBR, CTNNA2, CCND3, BIRC2, AXIN2, MTHFD1L, MTR, NKX2-1, ANXA1, INS, PIK3CG, KLK6, PLCG1, ENG, ERG, BECN1, MMP7, CDH17, FZD6, PTCH1, CFLAR, TGFBR1, PDGFRL, LCN2, MUC3A, WNT6, PCNA, MAPK9, LEF1, PLAU, CXCL8, NFKBIA, HSD17B1, RASSF2, FOXP3, RAC1, MELK, CTNNA1, BCL2L1, CYP2A6, CIB1, ATM, ETS1, POLD1, IL2RA, CSE1L, BRCA1, ETV6, TSC2, SIRT1, PTPN12, TINCR, SMAD6, HNRNPK, SLC16A7, CREBBP, WNT3A, ACSL5, PPM1D, DKC1, SPINK1, LMNB2, FZD4, CDC25A, APOB, ERCC2, CDX2, MTHFD1, CLDN4, IL15RA, CASP2, FGF8, SMO, ABL1, NPM1, CSNK2A1, SLC29A1, XPA, NME1, F2, COX5A, POU2AF3, ALOX5, TNFRSF1B, COL11A1, CXCL1, BACH1, SERPINE1, ANXA5, GREM1, KRT14, MSR1, RB1CC1, BLM, DHFR, VEGFD, TCF7L2, GNAQ, KRT18, MAP2K2, PPP2R1B, MT-CO1, TFAP2A, CCNB1, UGT1A7, RSPO3, WNT1, SNAI1, FZD10, MDM4, H2AC18, SEMA4A, SMAD7, DVL1, LIFR, BLACAT1, ATAD2, HIC1, IL21, ATP4A, PTGER2, TGFB2, CTSD, BARD1, HSPA5, XPO1, APEX1, PIK3CA, CCL2, PTPRU, HSP90B1, PRKN, VEGFB, CT47A4, CD82, NTN1, GRK2, BRCA2, TCERG1, MUC5AC, RUNX1T1, POLK, SSX2, PMS2, CDC25C, PTPN3, WNT5A, PDPK1, AHR, NUMB, CLDN3, ROBO1, IGF2R, FN1, SULT1A1, DACT1, SERPINB5, ACVR2A, VHL, NFATC1, PTGS2, SEPTIN9, POT1, HNRNPA1, ADORA2B, KLK3, AXL, PTHLH, CA9, HIF1A, PPARG, FASN, TCF4, CCNA2, MUC6, SDF4, TRIM28, FGF4, STK11, PSCA, NTHL1, FADD, WIF1, CDK8, POLB, IL1RN, CD36, SOD2, TSG101, SUFU, BMP2, MXI1, ITGA3, HLA-DRB1, CTTN, POLE, EBAG9, IL3, CREB1, GPX2, EP300, IDH1, MYC, RAD51D, ACVR1B, GSDME, SNCG, ADH1B, MLH1, HFE, ERCC5, FAN1, TNFSF10, DNMT3B, TLR3, LRP6, DPEP1, RARA, ABCC2, PDGFA, MSMB, CLPTM1L, PRKCZ, CCL20, IGFBP3, SEC23B, CT47A6, CDK1, PAK1, PAX8, MECOM, CASP7, FGF3, HOXB8, CDC42, KRAS, FANCC, SASH1, NF2, CSMD3, DEAF1, MKI67, NUDT1, BMP7, DAB2IP, TNFRSF10A, PAWR, GSK3B, MSH6, MST1R, XBP1, TNFRSF10D, S100A11, SETD2, SYP, CSF1R, TFF3, MAX, CUL1, CAV1, S100A2, CYP2C9, NFKB1, SNAI2, SDCCAG8, KIT, EIF4G1, SIX1, FOXO1, UHRF1, CLDN1, CSF2, NSD1
